Paper: PMC10175683
Gene lists read by software from the paper's tables and supplementary files (Rummagene). Names were converted to human gene symbols, whatever the organism studied; row order is not kept.

Column: fonc-13-1163190.nxml--Drug_target
Caption: systematic reviews of novel agents for T-FHCL up to July 13, 2022. In total, **6**  Other novel targeted agents in T-FHCLCRBNCRBN, HDACDHFRR/R AITLPNPFTaseBcl-2XPO1MDM2, MDMX
Genes (5): CRBN PNP BCL2 DHFR XPO1
